Paper: PMC2263127 (part 5 of 9)
Source: Rummagene, which extracts columns of genes from supplementary tables. Genes are given as human symbols even where the study used another organism, and not in the table's order.

Column: pone.0001816.s001.xls-androgen_down_Chen-Symbol
Genes (709): ABCA1, ABCA12, ABCG1, ABHD10, ABHD14A, ABLIM1, ACAT1, ACKR3, ACOT13, ACYP2, ADAM2, ADAM22, ADD3, ADGRG6, ADH5, ADM, ADORA2B, AGA, AHCYL1, AHI1, AK1, AKAP13, AKR1B10, AKR1C1, AKR1C2, AKR1C3, AKTIP, ALCAM, ALDH2, AMIGO2, AMOTL2, ANGPT2, ANK3, ANKRD12, ANKRD13A, ANKRD28, ANO10, ANXA9, AP5M1, ARHGAP29, ARHGEF3, ARL3, ARL6IP5, ASAP2, ASS1, ATF3, ATG3, ATG5, ATIC, ATM, ATP1B1, ATP1B3, ATP2B1, ATP6V1H, ATRAID, ATRX, AUTS2, B4GALT5, BAG1, BBLN, BBS9, BCAS1, BCHE, BIRC3, BMERB1, BTBD1, BTD, BTG2, BTN2A2, BTN3A2, BTN3A3, C14orf132, CA12, CAB39, CALD1, CALM1, CAMK2G, CAMK2N1, CAMLG, CAMSAP2, CAPZA2, CARM1, CASK, CAT, CBLB, CBR3, CCDC28B, CCL20, CCNB1IP1, CCNI, CD200, CD24, CD58, CD59, CDH1, CDH2, CDHR1, CDK8, CDKN1A, CDKN2A, CDR2L, CELF1, CEP68, CERK, CHD4, CHI3L2, CHN1, CLCN3, CLSTN1, CLU, CLUL1, CMTM6, CNOT2, COBL, COG2, COL16A1, COL18A1, COL3A1, COL5A2, COLEC12, COX4I1, COX7A2, CPD, CRBN, CREBL2, CRLF1, CRTC3, CSNK1E, CTBP1, CTBP2, CTDSPL, CTSF, CTSH, CUL3, CUTA, CUX1, CXCL2, CYB5R2, CYFIP2, DAPK2, DCAF10, DCP1A, DCUN1D1, DDC, DDIT4, DDX10, DDX47, DENND2B, DEPP1, DEPTOR, DHX8, DIMT1, DIO3, DIXDC1, DKC1, DLG1, DNAAF11, DNAI7, DNAJC12, DOCK10, DOK4, DPP8, DPYSL2, DPYSL4, DUSP21, DYNC1I1, DYNLT1, EEF1A2, EEF1B2, EFCAB11, EFHC2, EFNB3, EHD1, EHMT2, EIF1, EIF1B, EIF3A, EIF3G, EIF3H, EIF3K, EIF5, ELF3, ENO2, ENOX2, ENSA, EPHA3, EPM2A, EPRS1, EPS8, ERC1, ERCC1, ERGIC3, ESF1, ESRRG, ETFB, EXPH5, F8, FABP6, FAM13B, FAM162A, FAM171A1, FBXO2, FBXO7, FBXO9, FBXW7, FDX1, FEZ1, FGF13, FKBP9, FOLH1, FOXD1, FOXN3, FRMPD1, FTH1, FTL, FTO, FUT8, FZD3, GAGE4, GALNT10, GALNT3, GALR1, GAS6, GBP2, GEM, GLS, GNB5, GNPTAB, GPER1, GPHN, GPR137B, GPR161, GPR63, GPRASP3, GPX4, GRAMD1C, GRB10, GRB2, GRIK1, GSTA2, GSTA4, GTF2H1, GUCY1A2, GUCY1B1, GUSB, GYG2, HADHB, HBEGF, HEATR1, HEBP1, HERC1, HEXA, HEXB, HLA-A, HLA-B, HLA-C, HLA-E, HLA-F, HLA-G, HOXA10, HOXA5, HOXA9, HOXC13, HSDL2, HSPA1L, HSPB1, HSPB8, HTT, ID1, ID3, IFI6, IFIT5, IFT38, IGFBP3, IL1RN, IL6R, IL6ST, INKA2, INSIG2, INTS8, IRF6, IRX5, ISG15, ITGB1, ITGB4, ITM2C, ITPR1, ITPRID2, JARID2, JRK, JUNB, KCNG1, KCNQ1, KCNS3, KDM4C, KDM5B, KDM6A, KHDC4, KHDRBS3, KIF3C, KIF5B, KLF8, KLHL20, KLHL21, KLHL24, KRT20, KYNU, LAMP2, LAPTM4A, LAPTM4B, LBR, LEPR, LGALS3BP, LGALS8, LHFPL2, LIMA1, LMO4, LPAR6, LPCAT4, LPGAT1, LRBA, LRRC49, LSM14A, LTA4H, LTN1, LUM, LY96, LYN, LYRM4, LYST, MACROH2A1, MAFG, MAN1A1, MAN1A2, MANEA, MAP1B, MAP3K13, MAPK1IP1L, MAPKAPK2, MAPRE2, MARF1, MAST4, MATN2, MBNL2, MCUR1, ME2, MED13, METRN, MGLL, MID1, MMP10, MMP16, MMP24, MMUT, MORC3, MPV17, MRPS18B, MRPS27, MSRB2, MTCP1, MTDH, MXI1, MYB, MYH10, MYL6B, MYLIP, MYLK, MYO6, MYRIP, MYT1, NAA35, NAALAD2, NAB1, NAMPT, NARS1, NCAM2, NCOA2, NCOA3, NDRG3, NDUFAF4, NDUFB4, NDUFB8, NEFH, NEK1, NEK7, NET1, NFATC1, NFIL3, NFKB1, NFU1, NLGN1, NME7, NOX1, NPEPPS, NQO1, NR3C1, NR4A2, NREP, NRXN1, NSA2, NTS, NUAK1, NUDT4, OARD1, OAZ1, OCLN, OGA, OPRK1, OPTN, OSR2, PABPN1, PAFAH1B1, PAFAH1B3, PAK2, PARP4, PATZ1, PBLD, PBRM1, PBX1, PCDH11X, PCDH11Y, PCM1, PCSK6, PDLIM2, PDP1, PDSS2, PDZK1IP1, PEG3, PFN2, PHGDH, PHKB, PHLDA2, PHYH, PIGT, PIK3CG, PIK3R3, PIM1, PINK1, PIP, PITX1, PKNOX1, PKP4, PLA2G2A, PLAAT4, PLCB4, PLD1, PLEKHM1, PLPP2, PLS3, PMS2, PNISR, PNMA2, POLR3C, POMP, POU2F1, PPA2, PPIG, PPP1R12A, PPP2R1B, PPP2R2A, PPP2R5C, PREPL, PRKD1, PRPF3, PRPF4, PRPF6, PRPSAP2, PRRC2C, PSAP, PSMB10, PSMC2, PSMD4, PSME2, PSME4, PTGER3, PTHLH, PTPRB, PTPRK, PTPRR, PURA, PXMP2, QSOX1, R3HCC1L, RAB27B, RAB3GAP1, RAB3GAP2, RAB6A, RABEPK, RABGAP1L, RABL3, RAC1, RAE1, RAI14, RALB, RALGPS1, RAMP1, RAP1B, RAP1GDS1, RB1CC1, RBBP6, RBFOX2, RBL2, RBM39, RBPMS, RCAN2, REEP1, REL, REXO2, RGL1, RGS17, RIDA, RIGI, RIMS1, RIMS3, RMND1, RNF19A, RNF34, RNF6, ROCK1, ROCK2, RPAP2, RPF1, RPL10A, RPL19, RPL22, RPL31, RPL37, RPLP2, RPS11, RPS21, RPS6KA5, RPS9, RRAGC, RSAD2, RSRC1, RTN4, RUFY3, SAMM50, SAP18, SCAF11, SCAPER, SCP2, SCPEP1, SCYL3, SDC2, SDC4, SELENBP1, SEMA6A, SERINC3, SERPINB5, SERPINB7, SERPINI1, SET, SFXN3, SGMS1, SGPL1, SH3BP5, SHOC2, SI, SIAH1, SIRT5, SKAP2, SKP1, SLC12A6, SLC18A2, SLC1A1, SLC22A17, SLC25A6, SLC2A11, SLC3A2, SLC9A3, SLITRK3, SMAD1, SMARCC2, SMARCD3, SMARCE1, SMC3, SMC5, SMG6, SMN1, SMYD3, SNRK, SNX5, SNX7, SORBS2, SORL1, SOWAHC, SOX4, SP100, SPATA20, SPATS2L, SPINT2, SPRR1A, SPTLC1, SQOR, SQSTM1, SRD5A3, SRSF7, SSBP2, ST3GAL1, ST6GALNAC4, ST6GALNAC5, ST7, STAC, STAG2, STBD1, STK3, STN1, SVIL, SWAP70, SYF2, SYNE3, SYT1, TAF7, TAPBP, TAPBPL, TASOR2, TAX1BP1, TBC1D22A, TBC1D5, TBCD, TCEA1, TCEA2, TCF3, TCF4, TCFL5, TCIM, TDRD3, TERF2, TFF1, TFIP11, TLE1, TLE3, TM7SF2, TMBIM6, TMEM51, TMEM59, TMOD1, TNFAIP1, TNFRSF12A, TNFRSF21, TNFSF15, TNIK, TNIP1, TNKS, TNPO3, TOMM7, TOP1, TOR1AIP1, TOX3, TPGS2, TPP2, TRIB1, TRIM16, TRIM45, TRPS1, TSPAN3, TSPAN5, TSPAN8, TTC3, TUBA1A, TUBG2, TULP4, TXNIP, UBA3, UBAP1, UBD, UBE2I, UBP1, UBXN4, UFL1, UGCG, UGT2B15, UGT2B17, UPK3A, USP11, USP3, USP34, VBP1, VGLL4, VIM, VOPP1, VPS8, VWA5A, WAC, WASHC2C, WASHC4, WSB1, WWP1, WWP2, XPA, YIPF5, YWHAB, ZBTB20, ZBTB43, ZC4H2, ZFHX4, ZFP36L1, ZMYM4, ZMYND11, ZNF165, ZNF212, ZNF277, ZNF281, ZNF292, ZNF365, ZRANB1, ZSCAN16, ZSCAN31

Column: pone.0001816.s001.xls-Myc_down_Coller-Symbol
Genes (237): A2M, ABL1, ACAA2, ADH1B, ADM, ADRA1B, ALAS2, ALCAM, ALDH3B1, AMFR, ANXA6, AP2B1, APLP2, APOC2, APOD, ARF5, ARHGAP5, ARL6IP1, ATP1A2, ATP6AP1, BCL2L1, BCL6, BDNF, BECN1, BMP4, BST1, BTG1, C1S, C4A, C5, CALD1, CASP4, CASP6, CCN2, CD40, CD47, CD59, CD83, CD86, CD99, CDC14B, CDH11, CDH5, CDK6, CDKN1A, CDKN2D, CDO1, CDR2, CETN2, CFHR1, CIRBP, CLU, CNTN2, COL1A1, COL1A2, COL3A1, COL5A2, COX6C, CPE, CRYAB, CSF2, CSNK1A1, CSRP1, CTSH, CYP4F3, DAD1, DBN1, DCAF8, DCN, DDR1, DDX24, DNAJC14, EFEMP1, EFNA3, EGFR, ELAVL2, ELAVL4, F2R, F3, FBN2, FCGRT, FGF7, FGFR1, FKBP3, FLNA, FLT4, FOLR1, FSTL1, GAS1, GBP1, GEM, GLUL, GM2A, GNAI2, GNG11, GRK4, GRM1, GSTM4, HBD, HCFC1, HEY2, HLA-A, HLA-C, HLA-DPB1, HLA-E, HMGB2, HMGN3, HSD17B2, HSF2, HSPA1A, ID2, IFITM2, IFNA14, IGF2, IGSF1, IL11, IL1R1, IL6ST, IL7R, INHBA, IRF1, ITGB1, ITGB5, ITGB6, ITPKB, JAK3, KCNA5, KLC1, LASP1, LCAT, LGALS1, LGALS13, LIF, LMAN2, LRRC14, LSP1, MAN2A1, MARCKS, MC1R, MCM4, MDK, MGAT1, MMP14, MMP2, MRE11, MVK, MYL9, MYOM1, NBL1, NF1, NREP, NRIP1, OPRM1, P2RY2, PCBP2, PCDHGC3, PCK1, PCOLCE, PDGFRA, PEA15, PIK3CA, PLAT, PMP22, PPP3CB, PRKACA, PRKAR1A, PRKCB, PRKCI, PRNP, PROC, PSG11, PSME3, PTGDR, PTN, PTPN12, PTPN4, PTPN9, PTX3, PYY, RABEP1, RAD23B, RAD52, RARA, RB1, RCN2, RGR, RNH1, RPL32, RPLP2, RPS3, RRM1, S100A5, SCARB2, SERPINE1, SGCG, SLC1A2, SLC29A4, SMARCA2, SMPD1, SNX17, SPARC, SPTAN1, SRF, SRP9, SSR2, STATH, STMN1, SULT1E1, TAGLN, TAP1, TCF12, TGM1, TGM2, THBS1, TIE1, TIMP3, TLE5, TNFAIP3, TNFRSF9, TPBG, TPM1, TPM4, TRA, TRAM2, TRIM22, TYMS, TYRO3, UPP1, VASP, VCL, VEZF1, WNT2, XDH, ZBTB18, ZFHX3, ZKSCAN1, ZNF132

Column: pone.0001816.s001.xls-Myc_down_Bild-Symbol
Genes (1235): A2ML1, AASS, ABAT, ABCA12, ABCA5, ABCA7, ABCC3, ABCD3, ABHD3, ABI1, ABL2, ABTB1, ACADVL, ACAT2, ACKR3, ACOT9, ACOX1, ACSL3, ACSS2, ACTR1A, ADAM8, ADAP1, ADD1, ADD3, ADGRF1, ADGRF4, ADORA2A, ADTRP, AFAP1L2, AFDN, AFF1, AFF4, AGO4, AGPAT4, AGRN, AHNAK, AHNAK2, AIG1, AJUBA, AKAP12, AKAP13, AKR1C1, AKR1C2, ALCAM, ALDH1A3, ALOX15B, ALS2CL, AMMECR1, AMOTL1, AMT, ANGPTL4, ANGPTL6, ANKHD1, ANKMY2, ANKRD12, ANKRD13D, ANO1, ANO10, ANO6, ANOS1, ANPEP, ANXA1, ANXA2, ANXA8, AP1G1, AP2A1, APBB3, APEH, APH1B, APLP2, APOBEC3B, APOL6, ARAP1, ARHGAP12, ARHGAP18, ARHGAP19, ARHGAP23, ARHGAP32, ARHGEF10, ARHGEF2, ARHGEF28, ARHGEF5, ARHGEF7, ARID1B, ARID4A, ARID4B, ARK2N, ARNT, ARPC4, ARPC5, ARTN, ASAP2, ASPM, ATAD2, ATF2, ATL1, ATOSB, ATP11B, ATP2B4, ATP5IF1, ATP6V0A1, ATXN1, AURKA, AURKB, B4GALT1, BAIAP2, BAIAP2L1, BAZ2A, BBS2, BCAR3, BCL2L1, BCO2, BDKRB2, BEND7, BHLHA15, BHLHE40, BHLHE41, BIK, BIRC3, BMAL1, BMAL2, BMP1, BMPR2, BNIP3L, BNIPL, BRAF, BRD4, C1RL, C1orf56, C1orf74, C6orf141, CAB39, CABP5, CACNB3, CACNG4, CALCOCO1, CALD1, CALM1, CALM2, CAND1, CANT1, CAP2, CAPN2, CAPRIN2, CARD10, CAST, CAVIN3, CBL, CC2D1A, CC2D1B, CCDC120, CCDC186, CCDC191, CCDC50, CCND3, CCNF, CCNG2, CCNL1, CD109, CD44, CD47, CD58, CD82, CD9, CDC14B, CDC25B, CDC42, CDC42SE1, CDCA3, CDCA8, CDH1, CDH11, CDH24, CDH3, CDK2, CDK3, CELSR1, CELSR2, CENATAC, CENPE, CEP170, CEP170B, CEP55, CERT1, CFB, CFLAR, CGGBP1, CGN, CGNL1, CHD2, CHD9, CHEK1, CHFR, CHST15, CIB2, CISH, CKS1B, CLASP1, CLCA2, CLCA4, CLCN6, CLDN8, CLIC3, CLK4, CLMN, CLSTN1, CMIP, CMTM3, CNKSR1, CNN3, CNOT3, CNTN1, COBLL1, COG3, COL12A1, COL13A1, COL18A1, COL1A1, COL4A1, COL4A2, COL4A5, COL4A6, COL5A1, COL5A2, COL5A3, COL6A1, COL6A3, COL7A1, COL8A2, COPA, CORO1A, CORO1B, CORO6, COTL1, COX6A1, CPD, CPEB4, CPN2, CPT1B, CREB1, CRIM1, CRISPLD2, CSRNP1, CSRNP2, CSTF3, CTDSP2, CTNNA1, CTNNB1, CTNND1, CTSK, CTTN, CUL4B, CUL7, CX3CL1, CXCL1, CXCL2, CXCL3, CXCL8, CYLD, CYP1A2, CYTH1, CYTH2, DAAM1, DAB2, DAB2IP, DAPP1, DCAF8, DDAH2, DDR1, DDX17, DDX5, DELE1, DENND2C, DEPP1, DERL3, DGCR2, DGKA, DHRS1, DHTKD1, DIAPH1, DIP2A, DKK1, DLG1, DLG5, DLGAP1, DLGAP4, DMTF1, DNAAF9, DNAJB2, DNER, DOCK6, DOCK7, DOCK9, DOK4, DONSON, DPYSL2, DRC4, DSC2, DSG3, DSP, DST, DUOX1, DUSP16, DUSP18, DUSP22, DUSP4, DUSP5, DUSP6, DUSP8, DYNC1H1, DYNC1LI2, EEA1, EFEMP2, EFHC1, EFNB3, EGF, EGFR, EHBP1L1, EHD1, EHF, ELAPOR2, ELF1, ELK3, ELL2, ELMO3, EMP1, ENC1, ENTPD7, EPB41L4B, EPB41L5, EPHA1, EPHA2, EPHB3, EPPK1, EPS8L1, EPS8L2, ERBB2, ERBB3, ERC1, ERCC1, EREG, ERRFI1, ESPL1, ESYT1, ETHE1, ETS1, ETV5, ETV6, EWSR1, EXOC6B, EZH1, EZR, FADS3, FAM107B, FAM168A, FAM219B, FANCD2, FANCI, FAXDC2, FBLIM1, FBN1, FBN2, FBRS, FBXL12, FCHSD1, FER, FGD4, FGD6, FGF11, FGFBP1, FGFR1, FGFR3, FICD, FKBP1B, FLII, FLNB, FLOT1, FLYWCH1, FMNL2, FN1, FNBP1, FNDC3B, FNDC4, FOXM1, FOXP1, FRMD5, FRMD6, FRYL, FST, FUT6, FYN, GAB1, GABBR1, GABRE, GALE, GALNT10, GALR3, GAREM1, GARRE1, GAS2L1, GBP3, GCH1, GCLC, GDI1, GDPD5, GGNBP2, GJB3, GJB5, GK, GLG1, GNA15, GNAS, GNE, GNRH1, GOLGA2, GOLGA6A, GPR153, GPRC5A, GRAMD2A, GRB10, GRB7, GRHL1, GSDMB, GSDME, GSK3B, GSN, GSTT2, GTF2IRD1, GTPBP2, GTSE1, H2BC21, H4C14, HAP1, HAPLN3, HAPSTR1, HBEGF, HEATR1, HEG1, HELZ2, HERC3, HERC6, HEXIM2, HFE, HGS, HGSNAT, HIP1, HIP1R, HIPK2, HIVEP2, HIVEP3, HLA-DRB3, HM13, HMCES, HMG20B, HMGA1, HMGA2, HMGB3, HMGCS1, HOMER3, HP1BP3, HRH1, HS3ST1, HS3ST2, HSD3B7, HTATIP2, HYCC1, HYI, ICAM1, ID1, IDI1, IDS, IFFO1, IFNE, IFT27, IGF2BP2, IGF2R, IGSF3, IGSF8, IKBKE, IL17RA, IL18, IL1A, IL1B, IL1R2, IL1RN, IL4R, IL6, ILK, INAVA, ING4, INO80C, INPPL1, INTS6L, IQGAP1, IQGAP3, IRF1, IRF5, IRF6, IRF7, IRF9, IRS1, ISCA2, ITCH, ITGA2, ITGA3, ITGA5, ITGA6, ITGB1, ITGB4, ITGB5, ITGB6, ITPR3, ITSN1, JAK1, JARID2, JAZF1, JMJD6, JUP, KANK2, KAT2B, KATNBL1, KCNK6, KCNN4, KCTD7, KDELR3, KDM1A, KDM3A, KDM5B, KHNYN, KIAA1217, KIDINS220, KIF13B, KIF14, KIF1B, KIF2C, KIF3C, KIFC3, KLC1, KLC4, KLF12, KLF3, KLF5, KLF6, KLF7, KLF8, KLHL12, KLK10, KLK7, KMT2A, KMT2C, KRAS, KREMEN1, KRT6A, KRT6B, KRT75, KRT86, KSR1, L3MBTL1, LAMA3, LAMA5, LAMB2, LAMB3, LAMC2, LANCL1, LASP1, LCAT, LDLR, LDLRAP1, LENG8, LGALS1, LGALS3, LGALSL, LIF, LIPG, LIX1L, LLGL2, LMNA, LMO7, LMTK3, LOXL2, LPAR5, LRP1, LRP10, LRRC42, LRRC49, LRRC8A, LRRFIP1, LRRFIP2, LSS, LTBP1, LTBP2, LTBP3, LUZP1, LYN, LYPD3, LYST, LZTS2, MACF1, MAF, MAGED2, MAGED4, MAGI3, MALL, MALT1, MAMDC2, MAN1A1, MAOA, MAP1B, MAP3K20, MAP3K3, MAP3K6, MAPK1, MAPK14, MAPK7, MAPK8IP3, MAST4, MATN2, MBD4, MBNL2, MBOAT2, MCL1, MCTP2, MEAK7, MED13L, MED15, MEF2A, MELTF, MFAP2, MFN1, MGST3, MICAL1, MICAL2, MICALL2, MIEF2, MINDY2, MKI67, MKLN1, MKNK1, MLLT11, MLPH, MLX, MMD, MMP1, MMP14, MMP24, MMP28, MMP3, MMP9, MN1, MOB3C, MORF4L2, MOV10, MPPED1, MPRIP, MRC2, MRGPRX3, MSANTD3, MSL3, MST1R, MT1F, MT1G, MT1H, MT1X, MT2A, MTHFR, MTMR11, MTMR3, MUC1, MVP, MYADM, MYD88, MYH10, MYH9, MYL6, MYO10, MYO18A, MYO1B, MYO1C, MYO1E, MYO6, MYO9B, MYOF, MYORG, NAB1, NAGK, NAPRT, NAV1, NBEAL1, NCOA2, NCOA3, NCOR1, NDE1, NDEL1, NDRG1, NECAP2, NECTIN2, NEDD4, NEDD4L, NEDD9, NET1, NF1, NFAT5, NFKB2, NFKBIA, NFKBID, NFKBIZ, NGFR, NHSL3, NICN1, NID2, NIT1, NKTR, NLRP1, NLRX1, NOL4L, NOTCH2, NOTCH3, NPAS2, NPC1, NPEPPS, NPHP3, NRAS, NRBP2, NRDC, NRG1, NRM, NRP1, NSD2, NTF4, NUAK2, NUMA1, NUMB, NUP210, OBSCN, ODF2L, OGA, OGDH, OPLAH, OPTN, OSBP2, OSBPL3, OSBPL8, OSGIN2, P4HA2, PABPN1, PACSIN2, PAFAH1B1, PAN2, PANK3, PAQR6, PARP4, PARVA, PASK, PBX4, PBXIP1, PC, PCDH7, PCDHB10, PCDHGC3, PCK2, PCLO, PCNT, PDCD6, PDE4B, PDE4DIP, PDGFB, PDLIM7, PDP1, PDZD2, PEAR1, PFKFB4, PGAP6, PGBD3, PHF1, PHF11, PHF21A, PHKB, PHKG2, PHLDA1, PHLDB2, PHTF1, PI3, PIAS3, PIEZO1, PIGQ, PIGZ, PIK3CD, PITPNM3, PJA2, PKP1, PLA2G4B, PLA2R1, PLAT, PLAU, PLAUR, PLD1, PLEC, PLEKHA2, PLEKHG1, PLEKHG2, PLEKHG3, PLEKHG5, PLIN3, PLK2, PLXNA2, PLXNA3, PLXNB1, PLXNB2, PMM1, PNISR, PNRC1, POC1B, POGZ, PPARD, PPFIBP1, PPL, PPM1L, PPP1R12A, PPP1R13L, PPP1R18, PPP1R2, PPP2R3A, PPP2R5B, PPP4R1, PRDM10, PRICKLE1, PRKAG2, PRKAR1A, PRKD2, PRMT2, PRMT8, PROM2, PROSER2, PRPSAP1, PRRX1, PSORS1C1, PSPC1, PTBP3, PTGS1, PTHLH, PTPN1, PTPN12, PTPN21, PTPN3, PTPRE, PTPRF, PTPRM, PYGB, PYGO2, PYROXD2, RAB33B, RAB3B, RAB43, RAB4B, RAB5B, RAB8B, RAC2, RALB, RALGPS2, RAP1A, RAP1GDS1, RAPGEF2, RAPH1, RASA1, RASA2, RASAL2, RASSF4, RASSF6, RASSF7, RB1, RBFOX2, RBM39, RBM4B, RBM5, RBMS1, RBMS2, RCAN3, REC8, REL, RELB, REST, RFFL, RGL2, RGPD5, RGS12, RHBDF1, RHBDL2, RHOBTB2, RIC8A, RIGI, RIMKLB, RIOK3, RIT1, RNASE4, RNF144B, RNF19A, RNF19B, RNF207, RNF213, RNF217, RNF24, RNF38, ROBO3, ROCK2, RP2, RPRD1A, RRAS, RRBP1, RRM2, RSRP1, RTL8C, RTN3, RUBCN, RUFY2, RUFY3, RUNX1, RWDD2A, S100A10, S100A2, S100A3, S100A8, S100A9, S100PBP, SAMD8, SAMD9, SAP30L, SAT1, SAV1, SBNO2, SCARA3, SCEL, SCNN1A, SDC1, SDCBP, SDCBP2, SDHA, SDR16C5, SEC14L1, SEC14L2, SEC22C, SEC23A, SEC24C, SEC24D, SEC31B, SEMA3C, SEMA4B, SEMA4C, SEMA4F, SEMA5A, SEMA6A, SENP7, SERPINB1, SERPINB13, SERPINB2, SERPINB3, SERPINB4, SERPINB5, SERPINB8, SERPINE1, SERTAD3, SESN2, SESTD1, SETBP1, SETX, SF3B1, SFXN3, SGPP2, SGSM2, SGSM3, SH3TC1, SH3TC2, SHC1, SHISAL1, SIN3B, SKIL, SLC11A1, SLC12A6, SLC16A3, SLC16A5, SLC20A1, SLC22A23, SLC25A29, SLC25A37, SLC26A6, SLC2A1, SLC2A4RG, SLC2A6, SLC37A2, SLC38A2, SLC44A2, SLC44A5, SLC4A3, SLC5A1, SLC67A1, SLC6A14, SLC7A8, SLC8B1, SLCO3A1, SLITRK6, SLX4, SMAD3, SMARCA1, SMIM8, SMOC1, SMPD1, SMTN, SMURF1, SMURF2, SOD2, SORL1, SOS2, SOX13, SOX9, SP1, SP110, SPAG11B, SPATS2L, SPEG, SPOCD1, SPP2, SPPL2B, SPRR1A, SPRR1B, SPRY4, SPTAN1, SPTB, SPTBN1, SPTBN5, SPTLC2, SQOR, SRC, SRCAP, SREBF1, SREBF2, SREK1, SRGAP2, SRSF5, SSH1, SSH3, ST3GAL5, STARD13, STARD4, STARD5, STAT2, STEAP4, STK10, STK17B, STK24, STK38, STMN3, STON2, STRC, STX2, STXBP5, STYK1, SULT1E1, SUN2, SUSD2, SVIL, SYNC, SYNE2, SYNE3, SYNJ2, SYNRG, SYTL2, TAB2, TAB3, TACC3, TACSTD2, TAPBP, TBC1D10A, TBC1D10C, TBC1D25, TBC1D3, TBX3, TCF7L2, TCIRG1, TCN1, TCP11L1, TEAD1, TEAD3, TENM2, TEP1, TFAP2A, TFAP2C, TFCP2L1, TFE3, TGFB1I1, TGFBR2, TGM1, TGM2, THBS1, TIA1, TIMP1, TINF2, TIPARP, TJP2, TK1, TLK2, TLR1, TLR2, TM4SF1, TMC6, TMCC3, TMEM132A, TMEM185A, TMEM190, TMEM40, TMEM43, TMEM63A, TMPRSS11E, TNC, TNFAIP1, TNFAIP2, TNFAIP3, TNFRSF25, TNFRSF6B, TNIP1, TNS4, TOM1L2, TOX4, TP53I3, TP53INP1, TP53INP2, TP63, TPBG, TPCN2, TPM1, TPM4, TPP1, TPST1, TRA2A, TRAF3IP3, TRAF6, TRAM2, TRIB2, TRIM11, TRIM38, TRIM47, TRIM56, TRIO, TRIOBP, TRIP10, TROAP, TRPC4AP, TRPM4, TSHZ3, TSPAN1, TSPAN31, TSPYL2, TTN, TTYH3, TUBA1A, TUBA1B, TUBB2A, TUBB3, TUBB6, TUT7, TYK2, UBA1, UBAP1, UBE2H, UGCG, UGP2, ULBP2, UPP1, USP11, USP24, USP34, USP35, USP54, UTRN, UVSSA, VAMP1, VASN, VASP, VAV2, VCL, VDR, VEZF1, VMP1, VPS13B, VPS13D, VWA5A, WASF2, WASHC4, WDFY1, WDFY2, WDFY3, WDR1, WDR37, WDR48, WDR73, WDR91, WNT5B, WSB1, WTAP, WWTR1, XAF1, XDH, XPNPEP1, XRCC3, YAP1, YPEL3, YTHDC1, YWHAZ, ZBED2, ZBTB38, ZBTB4, ZC2HC1A, ZC3H11A, ZC3H12A, ZCCHC24, ZDHHC3, ZFYVE1, ZMYM5, ZMYM6, ZMYND8, ZNF211, ZNF219, ZNF236, ZNF324, ZNF41, ZNF449, ZNF510, ZNF547, ZNF592, ZNF641, ZNF652, ZNF655, ZNF675, ZNF710, ZNF75D, ZSWIM6, ZSWIM8
